Paper: PMC10150240
Source: Rummagene, which extracts columns of genes from supplementary tables. Genes are given as human symbols even where the study used another organism, and not in the table's order.

Column: ccr-22-2177_supplementary_data_s1_suppds1.xlsx-Copy_number_variations-Gene
Caption: DNA sequencing data summary  Click here for additional data file
Genes (110): ABL1, AKT1, AKT2, AKT3, APC, AR, ARID1A, ARNT, ATM, ATP2B3, AURKA, BAP1, BCL2, BCORL1, BRAF, BRCA1, BRCA2, BTK, CACNA1D, CAMTA1, CARD11, CASP8, CBFA2T3, CBL, CCND1, CCND2, CCND3, CCNE1, CCNE2, CD274, CDH1, CDH11, CDK6, CDKN2A, CHD4, CLTCL1, CREBBP, CTCF, CUX1, CYLD, DDR2, DICER1, EGFR, EP300, EPAS1, ERCC5, ERG, ESR1, EZH2, FANCD2, FGFR1, FGFR2, FGFR3, FGFR4, FLT3, FLT4, GNAQ, GNAS, GPC3, HIF1A, HIP1, IKZF1, JAK1, KDM6A, KIT, KMT2D, KRAS, LATS1, LATS2, MAP3K13, MET, MYC, MYCN, NF1, NF2, NOTCH2, PAX5, PDGFRA, PIK3CA, PIK3CB, PIK3R1, PLCG1, PPM1D, PPP2R2A, PPP6C, PREX2, PRKAR1A, PSIP1, PTEN, QKI, RAD21, RAF1, RB1, RET, ROS1, RUNX1T1, SMAD2, SMAD3, SMAD4, STAG2, SUZ12, TBL1XR1, TCF7L2, TERT, TET1, TGFBR2, TP53, TP63, UBR5, ZFHX3
